Source: Rummagene, which extracts columns of genes from supplementary tables. Genes are given as human symbols even where the study used another organism, and not in the table's order.

Genes (6): CD82, CRYBG1, DENND2B, MMP11, SDCBP, ST7
Column: ECE3-16-e74492-s001.xlsx-TOC-Table_of_contents_TOC

Paper: PMC13668435
